Paper: PMC10721161
Gene lists read by software from the paper's tables and supplementary files (Rummagene). Names were converted to human gene symbols, whatever the organism studied; row order is not kept.

Column: jci-133-172503-s027.xlsx-5B-201-211; jci-133-172503-s027.xlsx-5B-206-214; jci-133-172503-s027.xlsx-5B-206-217; jci-133-172503-s027.xlsx-5B-206-219; jci-133-172503-s027.xlsx-5B-206-220; and 3 more
Caption: Supporting data values
Genes (11): IFIT3 SOX4 IFIT1 OAS3 FGFR1 RIGI IFIH1 OAS1 ISG15 TLR3 IFIT2

Column: jci-133-172503-s027.xlsx-5C-DDX58
Caption: Supporting data values
Genes (5): IFIH1 TLR3 IFIT2 IFIT1 IFIT3

Column: jci-133-172503-s027.xlsx-S5F-Unnamed_0; jci-133-172503-s027.xlsx-S5G-Unnamed_0
Caption: Supporting data values
Genes (10): RIGI OAS3 IFIH1 IFIT2 OASL OAS1 TLR3 IFIT3 ISG15 IFIT1
